Paper: PMC6113333 (part 2 of 2)
Gene lists read by software from the paper's tables and supplementary files (Rummagene). Names were converted to human gene symbols, whatever the organism studied; row order is not kept.

Column: 41598_2018_31192_MOESM11_ESM.xlsx-Sheet1-H1_NFIC
Caption: adjacent to the bound TF motif (Fig. 3C–E, further details provided in Supplementary Table **6**)  Supplementary Table 6
Genes (1774): ZSCAN5A, IFT54, DDI2, ZNF721, CIT, ECHS1, PFKM, GLTP, PCCA, RNF220, FGF20, RAB24, GRIA3, PLEKHF2, INA, TRAF7, VAMP8, MPHOSPH9, CREB1, SMN1, ELFN1, PLK1, EEF1AKMT2, CXADR, CTSV, TEX9, RPAP3, ZDHHC2, TECPR1, CIB2, PSMD5, CCDC102A, ADI1, STUM, NCDN, TCP10L, TPRG1L, ADAM21, TMEM160, ZNF100, ZNF510, YJU2B, CDK2AP1, NPM2, WNT1, ANKRD36, SOD2, RIPK2, LETM1, FOXC2, CAMTA1, CRISPLD2, CACNG8, YY1, ZNF682, FOXRED1, BEST4, NAT2, THTPA, UBXN7, ZNF394, LRRFIP1, NLRP7, ZNF765, MRE11, ETV3, BAIAP2L1, RPL28, PHF8, HDGF, LGALS3, PRPH, ADGRL1, DEUP1, RPA1, POLR3D, CALB1, NDUFA3, DCTN5, ESPN, EYA4, ZC3HAV1L, PFDN2, FITM1, CNOT3, WDFY2, OSGIN2, PCM1, ZNF668, SMAD7, ATP13A1, TNS3, C2orf80, CCNE2, BDH2, SPMIP4, ITGB1BP2, PRDM11, NUDT1, MPC1, SYT13, ASH1L, LYSMD4, KIAA0232, RBM10, AKT2, ZNF730, BBS12, FYTTD1, ALG5, SLC9B1, STK32C, CDKN3, GPATCH4, USP12, APPL1, ASS1, TNFRSF9, SLC39A14, PSMB2, GREB1L, FAM53A, HSBP1, HOMEZ, TUBA1C, CBX3, EGR3, ACY1, GSE1, PCDH11Y, OAT, FAM174A, SYDE1, ALDH1A1, CEP41, IL7, CCAR2, COG5, PIK3R1, TUBGCP2, TMEM216, IMMP1L, CEP57, POC1A, SMIM43, NKX2-3, SLC26A1, TBC1D22B, TAB3, ANKRD10, TAOK3, DNAH1, NOL7, HCN3, CELSR3, ZNF808, LAMTOR3, DDX23, FBXL16, SCLY, ALPK2, LUC7L3, UBE2W, OVCA2, SRPRA, ACSBG1, TMEM258, MCUB, GCH1, SMOC2, METAP1, NKAIN1, ZNF506, NAIP, SMN2, MTTP, MRPL27, EFS, THAP6, FBXO15, UNC119B, TOMM40L, PABIR3, SAMSN1, SLC30A5, VEZF1, MRPS23, SPOCK2, TWF2, TMEM209, SLC1A5, TTYH1, ARHGAP35, EXOSC8, HPRT1, DLG1, CDC42BPA, KCNB2, CD83, BRAT1, NECAP2, MAP3K9, ADAM20, TSSK6, BCKDK, MTHFD1, LGALS1, URAD, SEMA3F, SCAMP3, NRIP1, LRRC27, ZNF347, PWWP2B, AGO3, ANOS1, JRKL, TMEM225B, COX15, ATP6V1F, SMIM17, TRDMT1, TMEM132C, PCK2, CRYAA, SRSF8, PIGX, SOCS4, GRM7, BTC, PPP1R12C, CFI, ZNF740, TFAP2E, CEMIP2, SOX11, CHMP4A, SBK3, MRM2, KDM5A, WDR53, LRP4, NRROS, UQCRHL, RNF182, NT5C2, VPS37C, ZNF789, PIAS3, SHKBP1, EPCIP, RSAD1, HDAC7, NLRP2, ZNF646, KAT6B, NPAS1, FKRP, PHF7, ZFYVE28, FARS2, EIF3B, FBXO31, TRIM25, PI15, ROCK1, CDKN1A, APOA2, HAUS4, LMTK2, PHF10, RYK, USP21, PLEKHM2, ANKRD20A1, TBP, ARL14EP, SPG11, SOX10, BUD31, PPOX, GTF2H2C_2, CACNA1G, DLGAP5, MEIS2, CARS2, DYNLT2B, SLC22A17, GNL3L, WDHD1, TSPYL2, TMED2, DGKI, NEDD8-MDP1, COX4I1, CRK, EIF2B1, CCNA2, U2AF1, BBS7, ERI3, GSPT2, SDHC, MED15, HSD17B10, MELTF, SRRM4, CHTF18, ZYG11B, CLSPN, SENP5, TGM1, GOT1, ZNF675, RRP1B, MEGF6, METTL16, SNX5, ZNF728, CNNM2, PRKAR2B, TOB1, EPN3, VCF2, BOK, PITPNC1, FLT1, HUS1, NPPC, ERVMER34-1, VAMP5, UTF1, PKN1, GSDME, NCBP2, KPTN, PITX2, SLC7A8, GMPR2, ABHD14A, RPLP0, BCL2L2, ATP5ME, SMIM10, HACD3, NCBP2AS2, CIAO3, CCDC9, NOL12, PRKCB, DOK6, PIKFYVE, TSR2, PLA2G12A, ZNF101, SDHAF3, GOLM2, CWC15, JPH1, SAMD5, EVA1C, METRN, CLK2, TBC1D14, ARMH1, PSD3, COL2A1, LMLN, TRPM3, GIT2, FHIP1A, PPP2R5E, LENG1, SMAD9, ZNF468, MEAK7, RPL17-C18orf32, CHST12, SEC23B, AQP5, ELOC, ZC2HC1A, SNRPA, ASPH, COLEC11, ZNF583, PDXP, JMJD8, KIAA0040, PPP2R2D, MBOAT7, SSR1, ZNF708, LUC7L2, TMEM150A, MLST8, RILP, RGS14, ADCY6, CUX1, TEX264, KLF7, NFE2L3, ASB1, BAG3, BLVRB, ZNF322, C19orf47, MSI2, AHSP, CCDC92, SPAG9, CCDC106, AKR1D1, DEDD, C7orf57, PDGFRA, CCNYL1, ACOT7, PAK2, RAB17, PCBP4, ZBTB7C, BCL2L2-PABPN1, MAP7D1, SLC16A4, ZNF484, CNNM1, AMT, ISG20L2, SRF, PLA2G6, GIPC1, MAP1LC3B, FBLL1, MAU2, CEP43, RTL8B, RAPGEF3, JADE3, H2BC12, PABIR2, POLR2J3, H1-0, SERPINF1, ZNF486, PDLIM2, ZNF835, ASCC1, VIRMA, CASKIN1, CHODL, KCNA3, AP1G2, TP73, C9orf85, NUMBL, MAP1LC3A, RALGPS1, MEGF9, ZNF737, FAM120B, UTS2, APAF1, GTF2H2, TTC23, ZNF600, NKX1-2, GON4L, JPH4, PRDM16, MXD3, CLVS1, STXBP1, MTIF3, NAA40, BNIP3, TACC3, MPPED2, STRN4, SPDYE6, ZNF14, TIMM9, SYT5, ZCCHC17, PTN, BTBD19, AMIGO2, RASA4, MEF2A, LAPTM5, ACIN1, OR10AD1, C1QL4, WDR11, UNG, MAFF, TECR, TP53INP1, SMC1A, USP31, LHPP, CSTPP1, ZNF90, ZFAND5, RAB20, RANBP9, FGFR2, CPT2, HYAL3, ARHGAP30, CCDC77, FGF2, HJV, ZNF532, ARSG, ATP13A3, RTN4RL1, RIBC1, CC2D1A, LTBP4, RBM11, DAP3, HSPA2, PEBP1, RIOK1, MNS1, BRINP1, MICU3, TMEM238, SH3D19, IKBIP, SUDS3, MED6, DACT1, ITGB7, HSF2BP, SFT2D1, FAM20A, ZNF83, MBTPS1, EIF4E, SCAMP1, NDUFA13, BRME1, RPS10, ENDOD1, ZNF93, KCP, NT5DC2, CSAD, SEC23IP, TRAF1, ATG4B, UVSSA, ZBTB48, NCAM2, KLHL21, USO1, TNNC1, DNAJC24, PAN3, G3BP2, ECHDC2, RBM44, SDC3, TCTA, DYM, PAGE2B, TRIM37, RAB11A, MYCBPAP, XYLT2, USP10, CASTOR2, C14orf119, ADGRG1, NOL9, GAK, IFNAR2, CNOT7, MAEA, CDK5RAP2, DACT3, MDP1, PRR7, CMTM5, PRKRIP1, COX8A, NPIPB5, MNT, C14orf93, ELOVL6, MAD1L1, ARMC5, CEP112, SLC7A2, PPM1E, QRFPR, ASF1B, AJUBA, CDYL, ISOC2, AGO4, ZFHX4, MALT1, INTS10, CRABP2, PCGF3, CD1D, USP25, RNPS1, ANKRD35, RAB4B, RSRC2, ZC3HAV1, POLR1A, RUSC1, RRP9, LRRC47, CRABP1, FBLIM1, NGDN, ZNF641, KNTC1, BCAN, DSTN, ZFP28, PPP3CC, RILPL2, PALM3, WDR24, NBPF10, PDSS2, BAP1, PIK3C2B, TSEN34, MBOAT1, ZNF444, BHLHA15, CACNG4, AMZ2, SHF, SCYL2, PRX, POLN, ACSF2, DFFB, ZNF579, ANAPC16, HELZ, PCP4L1, FUT4, CCNP, ACTR6, F13A1, EIF2B3, SKIC8, C1orf216, TACC2, SASH1, UBE2F, RAB35, ZNF429, IRS2, FZD10, FUOM, INTS14, LASP1NB, JAKMIP3, PIWIL2, CHST15, PRKAR1A, NICOL1, ITGAM, PREP, TRMT10A, CCDC71L, IPPK, BICD2, ZNF85, ZNF581, NKX6-2, PITPNA, TIAL1, ST8SIA4, CACNG6, HNF4G, MLPH, OGT, IDH1, ZNF493, ARID4A, FLNC, WNT10B, CRYGD, CCDC82, LFNG, MAPK1IP1L, STK38, PCNX1, ACSS2, RREB1, ZDHHC7, ADGRE2, PLK3, MSTO1, BLTP1, IRF2, ZNF184, COPG2, TEKT2, TRO, KLHL30, COQ8B, DUSP7, THBS2, KCNJ2, UFC1, HIVEP2, MTMR7, FUBP3, CEP295, ZC3H4, TUSC3, RAD54B, ZNF816-ZNF321P, IFT56, SPDEF, MAP2K6, KAT8, UBE2D3, FZD5, GMIP, GGA2, CFAP298, FAHD2B, PLD3, KMT5C, DDX55, H2AZ1, MEST, FLT3, PDGFRL, MEDAG, PSME2, CENPE, OCLN, VPS37A, RPS17, GATB, ATOH8, PRTG, BRSK1, ZIC5, MYH6, PSMA3, KCNJ16, BMPR2, CREB3L2, TAS1R1, TAF1, TMEM132A, DYNLL2, NR0B1, RPS3A, PNPLA4, NME1-NME2, ADGRG5, TMEM248, GLRX3, TRIM8, ZNF845, MEIS1, SAMD4A, HYAL1, LIN28B, PAOX, RAB26, PKLR, C5AR1, LPP, DECR1, NAT1, NUS1, H2AC11, POLR2C, ARHGEF11, ARAF, ANGPTL2, FDPS, FBXW2, CDC14B, PRKD2, URB1, CIAPIN1, BLTP3B, TMEM53, KIRREL3, RNF168, ADAMTS17, RNF212, FEN1, PIGG, KDM5C, NDUFAB1, PRDM1, SMCO4, WBP1L, ABCA3, INPP5F, PHYHIP, MCMBP, MAGOH, GRK5, STAU2, TIMP1, GTF2H2C, PGP, TMPO, GSS, WNK3, GINS2, GTF3A, HACL2, GOLGA6L9, MAP3K14, CEP104, ZNF761, HAUS3, NAXD, TBC1D2B, WDR27, AFDN, ZNF431, EEF1E1, SRSF1, RPL23, ZNF667, APEX2, SEMA3G, UBFD1, DSP, RPS8, MSC, PEG3, FIP1L1, ARF3, PI4KA, AP2S1, KLHL22, CDC42EP5, C2orf68, QKI, MSR1, NDUFS2, MED17, ZYG11A, ALKBH2, C19orf53, ZNF71, SPON2, TLE1, DAGLA, DHRS12, SH2D2A, CRISPLD1, PKNOX1, TDRD7, MICALL1, CLYBL, NTRK1, ABHD14B, CYP2E1, RBBP9, UNC93A, TNPO3, HEPHL1, SRR, KNDC1, TACR3, RTN4IP1, RPL29, IL25, SMIM1, MRPL24, SLC15A4, TMBIM1, METTL25B, LASP1, KIAA0586, NCOA6, EIF3L, PITPNM2, ABCA5, DAG1, FGFR3, BCL6, PRKACA, HAGHL, THAP3, NME1, SOBP, NBN, INAFM1, ZNF91, WDR81, GPR83, IL17RD, B3GLCT, CHST3, ZNF816, ZCCHC8, PER2, CCNT1, ASB8, NACC1, GP6, SEC11C, PGA5, LMBR1L, PRKAG1, FADS1, MTUS1, POLR3GL, SUGP1, ST3GAL5, DRC2, RABGGTA, SCPEP1, RPS10-NUDT3, POPDC1, RGS10, AKAP1, PTGER1, OGFOD2, NUDT10, LMF1, BLOC1S5, RNASEH1, APBB2, BRI3, RPL35A, PDE6D, GNAI2, ARL3, PARP3, TRPC3, PCSK2, LENG8, RASGRP1, DNAJB12, LAMTOR5, STRIP1, GMFB, GTF2H3, DPH1, VSTM1, CMTR1, RHOA, HIP1R, MIS18A, POSTN, SERTAD3, BMPER, CYP3A5, TROAP, ZNF678, PRPF8, TP53INP2, CTIF, CZIB, TRPC4AP, GPR173, TMEM106C, TRPC4, RNF212B, PALB2, ZNF524, IREB2, INPP5A, EEIG1, ASPNAT, LYRM4, DNAJC11, MYH7, SLC30A4, PDCD2, FBXO45, NUDT3, DGKQ, ZNF784, OSBPL3, ZNF160, MYRF, ZNF628, RAP1GDS1, SIRT5, DEPDC4, ILKAP, FZD7, AFG2A, GPX1, CISD2, ANKRD54, IQSEC2, FGFRL1, HSPH1, ZNF471, ZNF415, ZSWIM4, KIAA0319L, DYNLRB1, NOL11, TRIOBP, CDX2, ZBED8L, CPA1, RHOJ, SBNO1, SVOPL, SEMA4A, SYNM, PNMA8B, ZKSCAN5, NSMCE4A, METTL21A, CCDC78, PKIA, PRKN, ZNF582, LPAR2, GGT7, SGSM2, ZNF525, AIG1, BCOR, PYCARD, FUS, IFRD2, ZNF430, PRCC, RFX7, SLC43A2, IP6K2, ITPKC, DAB2IP, RUBCN, EPN1, SNX8, FAM120C, PICK1, TMEM175, NICN1, TINAGL1, RPS7, ZNF331, IDH3A, DUS4L, WDR89, SNRNP40, FSBP, CHD1, MKS1, RDH13, SLC8A2, PPP1R15B, VPS37B, KIAA0513, TERF1, CGRRF1, GTF2IRD2, SLC1A6, DUOX1, VIM, TMC1, ANKRD13A, WFDC1, CBS, TINF2, RBM8A, NUTM2G, AKAP5, ZNF320, THAP4, GABPA, C16orf95, COPS7B, POPDC3, CCBE1, ATP6V0A2, STXBP5, ZC3HC1, CPNE5, ING5, ACADS, KLHDC9, RGN, PDZK1, STX10, TTC9, PTGDR2, PRSS8, ANKRD40, RPP40, RILPL1, LMAN1, FAM53B, MYL5, SUPT4H1, SUPT20H, SLC38A1, YWHAE, SHROOM4, ASB14, PDE4DIP, TSTD1, TRPA1, TSSK4, SLC48A1, MAML2, FOXF1, SRSF3, PYGO1, JAM2, DENND4A, NSUN7, SMAD2, SPATA12, CNIH1, EGF, CBLN2, LNX2, SAE1, NOL8, CCDC136, FIZ1, MRPL39, TSHZ1, ATP6V0A4, HES6, ARHGEF16, SESN3, LMAN2, FAIM2, GGACT, EPHA2, NIT1, PLAC1, CACNB3, DGKE, TAC1, HEXIM2, PABPN1, RABGAP1L, MTRFR, TCERG1L, ZNF732, F11R, BIN3, SPRN, EBF3, CUL9, SMYD4, FMNL1, RPL7, EXOSC9, XPO7, CASZ1, ASNS, LRCH3, ABT1, DPY19L4, ZIM2, EVL, CDC42EP1, POLR3F, SBSPON, C1orf174, CHRM2, BMP4, SLC25A3, ZNF133, ADGRE5, OVOL2, RFXAP, SLC24A1, NAXE, KIF25, UBE2S, CA10, CENPP, MRPL18, DYNLT2, GGA1, PHF13, SYN1, PDCD1, ARFGAP2, CKAP5, H2AC12, PAXBP1, CLMB, ALAS2, YJEFN3, MDM4, ZNF391, PEX2, BLOC1S6, ZNF677, RND1, ZNF41, SLC9B2, ENTREP3, HUWE1, ANXA5, KCNH5, IL1RAPL1, GLIS1, UBE2H, RSPH3, SACS, TNFRSF19, TXNDC5, CYB5A, KPNA2, CPLANE2, DPYSL4, SCML4, RAD51C, ALAS1, UTP18, U2AF2, NRN1, ACTMAP, PRSS48, SERTAD1, VKORC1, C6orf120, PANK3, ERMARD, RIMBP2, MAGED2, ANKS1B, PTH2R, GLT1D1, DTD1, LNX1, ZNF626, TCHP, SLC28A2, USF1, KCNC4, ZNF724, CPXM2, TASOR, PBX4, TUBA1B, DCAF11, BORCS7, HSPA13, MICU1, ZNF595, ZNF333, ENTPD7, GARIN1B, SLC49A3, MIPEP, ZNF611, PGA3, AFG2B, TMEM132D, E2F3, SPRED1, NLRP12, SLC25A28, GDAP1, YY1AP1, IDUA, CFAP126, KRABD5, SERTM1, MMP16, ZNF774, TCTN2, TADA2B, TSR1, PPP1R36, USP46, DDN, MGME1, DMTN, TRIM72, ZSCAN25, ZNF511, RGMB, KLHDC10, LRP8, SNX10, CILP2, KLHL36, SLC38A4, CPSF7, KCNA4, GDA, SORBS3, PRKAB1, AHCYL1, ANKRD36B, COTL1, DNAJA4, THOC2, SZRD1, TSLIG3B, AS3MT, GALP, TUBA1A, PLEKHM3, PET117, LRRC28, DNAJB1, KATNB1, NUDT11, INTS8, COPS8, ANXA1, DACT2, CNDP2, ANTKMT, CDH24, SLC38A3, LRRC59, LHFPL2, PYDC1, SORD, LENG9, CHP2, KDM4D, KMT2D, LGALS2, MGMT, PTRH1, TNNI3, DNAJB14, HACE1, ATE1, BAIAP2L2, PRPF19, PCGF6, ATP5MF, H2BC11, RFX1, PPM1M, ZNF407, DDIT4, PARP1, C21orf91, NQO2, DCAF15, RNF8, NBPF12, NECAB2, MYADM, RIPK1, FAM76B, HESX1, UCHL1, SEC22B, HBP1, AMOTL1, RPL17, ZNF267, TSPOAP1, C8orf58, ADAM8, MTG1, ST3GAL4, SDHAF2, CCDC184, PSMB5, SIRAL1, SPTBN4, RNASET2, SERPINF2, EARS2, UBN2, PCED1B, FAM178B, BLTP3A, SH2B2, CDON, KIRREL1, RNF115, PSME1, ATP2C2, MTMR4, ZNF718, ESRP1, RPS6KA2, FABP3, CEP19, SPATA20, ALX3, TGFB1I1, TRMT1, HNF1A, HSDL1, KIFC3, IL27RA, RAMP1, CALM3, LRRC10B, NME2, OTUB1, ERRFI1, SEMA3B, SLC35B3, MYLK, VWCE, SH2D4A, HSPBP1, FAT3, GRK6, RNF43, ZFHX2, NCKIPSD, COG7, SLC36A4, MRI1, TMEM129, PRXL2C, ZNF701, ZNF714, DZANK1, ZNF813, COL6A3, D2HGDH, GRM2, NEDD4, FHIP2B, DCDC1, COL4A2, IGF1R, ZNF74, ELP4, CUBN, CCDC66, SEC24B, ZNF580, ACTR1B, CTBP1, ZNF782, ZNF28, ARHGEF19, WIPI1, TMEM86B, DCPS, SYT7, C17orf58, HNRNPA2B1, ADAMTS4, TFPT, BDH1, RASL11B, PEAR1, PTCD1, C5, HYLS1, WDR82, SCARF2, CLEC2L, COQ8A, EYA1, TAF1D, MOSPD1, ING1, FMC1-LUC7L2, ASAH1, GCN1, EMC9, DOK4, ILRUN, F2, C22orf23, TMEM138, CHST1, ZNF141, MCUR1, RDH10, COQ9, CCDC180, LIX1L, STUB1, SGCG, SNRPC, NETO1, H4C9, SLC34A1, RPS9, NUDT6, FADS2, CASP6, CUEDC1, ZNF470, SERINC2, TENM3, ARHGEF3, TNFRSF25, DDX25, MTHFSD, USP30, DDB1, C10orf143, SAMD1, AP3B1, ZNF665, TKFC, RASL11A, ZMYM3, CPSF4, CFAP418, NUDT18, REEP4, SERBP1, ZCCHC14, VCX, PARM1, ATG5, OSCAR, PARK7, PUM1, HS3ST2, SPPL3, SH3BP1, CRTC3, RHEBL1, BBC3, RCHY1, PAFAH1B1, NEDD8, MAGED1, BFSP1, MTMR2, RRBP1, SAXO4, COX6B2, ZNF655, PHF19, MLEC, DBN1, EIF3J, BMP6, CCDC102B, DDX39A, IRF8, NOP58, CACNA1A, EPS8L1, MLYCD, KANSL2, EIPR1, TMEM109, ZIC2, FGD1, TAF11, ZNF787, SBK2, RPUSD4, COIL, GAR1, SOCS6, ZNF43, GK, SKA2, SFXN2, CYCS, COX6A2, AMOTL2, KANTR, SNAP29, TNNT1, LYL1, TIMM21, NDUFB11, PANX1, KLRG2, DNAAF3, PSMD12, ADPRS, ATP5PF, DTYMK, TMC4, IQGAP3, MYO1C, ZNF888, NEDD4L, PRKCA, TCP1, DLL1, KIF2C, SNRNP48, IL11, MBTD1, ERFE, KMT5A, BICDL1, IL10RB, PRKCG, NISCH, NONO, WRAP73, SCFD2, GCAT, MPZ, TSPAN5, PACRG, NES, ACAT2, QRSL1, BMP1, ADH4, PACSIN1, PNKD, USP39, COL8A2, FGF17, NSD1, POLR1D, RPUSD1, E4F1, RBM5, B2M, RUSF1, SGPP1, ETV5, TOR2A, DHX34, TIRAP, ZNF738, VIPR1, PODN, ADGRL2, ZBTB1, SLC15A3, PROK1, BPTF, COL4A1, ANKRD49, ABCA8, RBM6, WTAP, SCARF1, EME1, AGO1, P2RX4, FBXO42, NSD2, LEKR1, C12orf76, CDKL2, TRIM24, ABHD17B, PIGU, RNF181, TMEM190, NELFA, ABCB9, PPP6R1, BKGD, MEIS3, CDKAL1, SYNE2, NAT14, FAM86B1, PSEN2, SMIM26, VENTX, SPEN, TRAPPC12, PRPF31, TSC2, DENR, ADH5, IQGAP1, NDUFAF6, TRA2B, SUMO1, TYW1, PKD1, CCDC86, TAF1C, NDUFB7, PDE6B, BEND3, ZNF865, VN1R2, ENPEP, PRSS16, PUS3, CHIC2, GATAD2A, PPM1H, GLYCTK, GOLGA6L10, POLR3C, CCDC62, MXD4, LIN9, VSTM5, EMC8, CDH13, PTGR3, SLBP, ARL6IP4, FBXO34, SLC25A44, XIAP, SLC38A2, FOXL1, SLC25A34, POLR2F, MTRES1, ITCH, IFNAR1, SNRNP35, TRAPPC3, ECI1, NCR1, SCP2, CACYBP, GRP, ZNF253, C12orf43, PLEKHG5, SCAF11, GADD45A, PRELID1, ERG, TLCD2, IER2, MANBA, ITPKB, MRPS14, GATM, UPP1, KIAA1549, COX5B, B4GALT3, SBDS, TMEM70, CALU, CCNA1, SENP1, CTDSPL2, NRL, DMAP1, RTTN, PSMB1, INPP5K, RPL21, CACNG7, EGLN2, MACROD1, RBM15, CUTC, TXNIP, ITLN2, GSX2, FKBP11, GAS2L3, SYNJ1, BTG3, PTMA, SMG6

Column: 41598_2018_31192_MOESM10_ESM.xlsx-median_tables_paper2_txt-Factor
Caption: overall chromatin accessibility at binding events after exposure to INN in both H1 and C1**5**  Supplementary Table 5
Genes (317): MEF2B, GBX1, BBOX1, NFATC2, TP53, STAT3, TFEC, MYBL1, SP3, ZBTB7B, KLF14, POU3F2, HINFP, EGR2, HOXD13, TBX21, ZNF410, LHX9, REST, GATA4, GLIS3, CENPB, SCRT2, DLX6, FOXO3, E2F4, MAX, NFKB2, ELF4, HMBOX1, YY1, TFCP2, FOS, NR3C1, FOSL2, SP8, ZNF143, SPIC, IRF2, MEF2D, BHLHE23, NEUROG2, RORA, TBX2, XBP1, GRHL1, TGIF1, CUX2, ERF, MEF2A, TCF4, NFIC, IRF7, ELF1, ISL2, GMEB2, E2F2, TEAD3, ETV6, POU6F2, ELF3, HOXA2, ETV5, POU2F1, E2F6, RXRG, NFE2, HOXC10, HEY2, JUND, PAX5, EN2, CEBPB, TFE3, ZBED1, EMX1, POU1F1, EBF1, ZNF354C, ESRRB, CDX2, TGIF2, FOXA1, ELK4, SRF, NR3C2, POU3F4, USF1, EOMES, MESP1, INSM1, CLOCK, HSF4, NFKB1, GLI2, TFAP2B, TFAP2A, MYBL2, E2F1, HOXB13, E2F3, TBX4, NRF1, SOX10, BSX, FOSL1, CDX1, CEBPD, RUNX3, TFEB, STAT1, MSX2, HESX1, EN1, LEF1, CEBPG, GATA5, FOXD1, HNF4G, TBX20, POU3F1, HES7, CREB1, SHOX, ATF7, TBX15, FEV, VENTX, ZBTB33, RAX2, NFIA, RARA, ESR1, GSC, HOXD12, PKNOX2, HOXC13, MEF2C, ESX1, YY2, ZBTB18, PROX1, MAFF, NFAT5, POU5F1B, ELF5, TP73, SCRT1, ETV4, ZIC3, EGR4, FIGLA, SP1, ZEB1, MAFG, MAFK, POU2F2, ZBTB7A, ETV2, FOXP3, GCM2, ZIC1, MZF1, MYF6, ATF4, MEIS3, OTX2, RREB1, NEUROD2, JDP2, TEAD4, EHF, CREB3L1, MEOX1, GSX2, ZBTB7C, EVX1, FOXI1, HOXC12, CREB3, EMX2, RFX5, NFYA, FOXD2, HOXA10, TFAP4, ZNF263, FOXG1, SPI1, MEIS2, ETS1, FOXF2, MLX, ERG, SPIB, HSF1, NFYB, GCM1, TBP, TEF, KLF13, MNT, TCF3, HOXB3, PPARG, RUNX2, SPDEF, IRF9, RELA, CUX1, HOXD11, CEBPA, NRL, GBX2, TBX1, MEIS1, ZNF740, ID4, PITX3, FLI1, ELK1, GLIS1, TCF7L2, USF2, RFX4, SOX9, MTF1, ESR2, ELK3, EVX2, NHLH1, SREBF2, PLAG1, SP2, RFX2, JUNB, TFAP2C, TBX19, FOXL1, HEY1, JUN, DBP, IRF1, RXRB, SNAI2, OLIG1, ETV3, FOXH1, MLXIPL, RUNX1, HIC2, E2F8, HOXC11, BARHL2, CEBPE, PKNOX1, CTCF, LHX2, SP4, FOXP1, FOXC2, TBX5, THAP1, ALX3, PAX1, SOX21, ZIC4, HSF2, MSC, GATA3, ISX, NR2C2, TBR1, PRDM1, NOTO, FOXP2, REL, SREBF1, TBXT, NR4A2, KLF16, BHLHE41, PAX9, TP63, EGR3, HES5, PRRX1, ETV1, BATF3, NFIX, FOXO6, LBX2, KLF5, FOXO4, E2F7, HLF, GLIS2, NFIL3, GATA2, RHOXF1, PAX4, SMAD3, MGA, NFATC3, IRF8, EGR1, NR2F1, OTX1, TEAD1, PDX1, BHLHE40, RFX3, BARX1, HNF1B, GSC2, BHLHE22, MSX1
